Paper: PMC12065379
Gene lists read by software from the paper's tables and supplementary files (Rummagene). Names were converted to human gene symbols, whatever the organism studied; row order is not kept.

Column: 12944_2025_2575_MOESM3_ESM.docx-0-Gene_symbol
Genes (11): MVK MVD HMGCR LSS ACTB DHCR7 SREBF2 PRKRA HMGCS1 IDI1 SQLE
